Paper: PMC8551034
Gene lists read by software from the paper's tables and supplementary files (Rummagene). Names were converted to human gene symbols, whatever the organism studied; row order is not kept.

Column: v1.xml-Table_1-H62
Genes (48): IL15 IL31 CCL7 CCL2 VCAM1 CCL5 IL4 IL18 IL2 TGFB1 TNFSF10 LTA IL10 SERPINE1 VEGFD HGF CXCL8 IL1B IFNB1 CXCL9 IL17F CCL4 IFNG FASLG IL9 IL21 IL22 VEGFA NGF BDNF CCL3 FGF2 LIF IL13 TNF IL1A IL7 CSF1 TGFA CSF3 IL17A ICAM1 CSF2 EGF IL27 IL5 IL6 CD40LG
